Paper: PMC8626465 (part 5 of 5)
Source: Rummagene, which extracts columns of genes from supplementary tables. Genes are given as human symbols even where the study used another organism, and not in the table's order.

Column: 41598_2021_2463_MOESM7_ESM.xlsx-RNA-seq-Differentially_Expressed_Genes_in_Virologic_Failures_compared_to_Control_Group
Caption: (DEG), considering log2 fold change > 3 and p-adjusted < 0.05 (see Supplementary Table **6**)  Supplementary Information 7
Genes (143): GPR84, TNFRSF12A, MAFB, CCL20, FAM124A, ACHE, EDN1, OSM, TNFRSF21, MYO3B, IL10, FOXD4L1, E2F7, PLK2, RRAD, FCAR, PLIN2, PFKFB3, FCGR3B, ATF3, GAS2L3, AVPI1, MN1, EGR3, CCDC144A, NR4A3, SYT5, RGS16, COXFA4L3, GATA6, ASTL, CDCP1, DCSTAMP, TMEM52B, IFI27, MMP19, CCRL2, HMCN1, FOSL1, F3, STOX2, CHRD, CD80, CXCL3, SGK1, TMEM51, HIF1A, ZNF331, NRIP3, COL4A6, CSF2, IL36R, TP53INP2, PHACTR1, CXCL1, ZNF404, C3AR1, CXCL2, MMP9, TNFSF18, FPR2, SERPINB2, INHBA, IL12B, LIF, THBD, SLAMF9, SYN1, SPP1, EMP1, NR4A2, IL1R1, RBKS, RASGEF1B, NRARP, SDC2, OLR1, A4GALT, HCAR2, FAM20A, LRRN3, NAMPT, RNF152, OTOF, CSF1, ABCA1, CNTNAP3, OASL, EGR1, NIPAL4, RGS1, SDS, B3GNT5, HES1, EREG, ULBP1, IRAK2, SPAG6, ACOD1, IFIT1B, SPRY2, IL1B, LAMB3, C11orf96, ARSI, CD83, PTX3, LHFPL2, IL6, CXCL6, TINAGL1, SLC7A5, MAFA, SEMA3F, VCAM1, LRRC32, ALAS2, IL1A, PLPP3, EDNRB, RASD2, DDN, GJB2, ULBP2, CXCL8, FRAS1, HCAR3, OLIG2, CCL2, CCR1, MET, EGR2, PHLDA1, AREG, PTGS2, FFAR2, SLCO4A1, GEM, SNAI1, SLC7A11, SDC4, TNFAIP6, CACNA1G

Column: 41598_2021_2463_MOESM7_ESM.xlsx-RNA-seq-Unnamed_6
Caption: (DEG), considering log2 fold change > 3 and p-adjusted < 0.05 (see Supplementary Table **6**)  Supplementary Information 7
Genes (149): STOX2, ABCA1, FCGR3B, TP53INP2, FOXD4L1, OLR1, MAFA, COL4A6, SPAG6, OTOF, SLC30A4-AS1, MYO3B, HMCN1, RNF152, NAMPT, EREG, NIPAL4, PTGS2, EGR2, MN1, E2F7, ACOD1, COXFA4L3, GJB2, CCRL2, C3AR1, PLK2, MMP19, GPR84, RBKS, ULBP2, CD83, CCL4, SYT5, SLAMF9, LIF, SPRY2, THBD, SDC4, RASD2, F3, VCAM1, HCAR3, SDC2, CDCP1, EGR3, CSF2, OSM, TMEM51, OASL, EDNRB, OLIG2, FCAR, FPR2, PHLDA1, FFAR2, IL1B, SLCO4A1, SYN1, B3GNT5, IL1R1, FAM124A, SLC7A11, SGK1, HCAR2, PLPP3, TMEM52B, CCL20, CXCL3, FOSL1, SLC7A5, INHBA, IL12B, CHRD, HES1, ATF3, MMP9, IFIT1B, CCL4L2, IFI27, EMP1, ARSI, CD80, TNFRSF21, LHFPL2, CCL3, ASTL, PFKFB3, FRAS1, DDN, ZNF404, MAFB, CCR1, NR4A2, LAMB3, DCSTAMP, IL36R, PLIN2, CXCL6, NRIP3, EDN1, CXCL1, RGS1, CSF1, ADRA2B, CXCL2, ACHE, A4GALT, LRRC32, TNFRSF12A, CYB561D2, CCDC144A, IL1A, SDS, ULBP1, MET, NR4A3, C11orf96, RASGEF1B, CACNA1G, PHACTR1, CNTNAP3, TNFAIP6, GATA6, SEMA3F, FAM20A, TNFSF18, IRAK2, AREG, AVPI1, RGS16, PTX3, SERPINB2, CXCL8, ZNF331, CCL2, LRRN3, EGR1, RRAD, IL6, GEM, SPP1, TINAGL1, IL10, NRARP, ALAS2, HIF1A, GAS2L3, SNAI1

Column: 41598_2021_Article_2463.nxml--Gene
Caption: Out of the 187 DEG genes, 13 showed differentially methylated promoters (Table **2**)  Subset of genes with DNA methylation and gene expression association in subjects failing cART compared to control groupMDS2*LRRN3HIF1ANR4A2DCSTAMPFPR2SLC7A11PLK2PTGS2FRAS1*OTOFCHRDHLA−V
Genes (10): OTOF, LRRN3, FPR2, PLK2, SLC7A11, DCSTAMP, PTGS2, CHRD, NR4A2, HIF1A
